Paper: PMC12044799
Gene lists read by software from the paper's tables and supplementary files (Rummagene). Names were converted to human gene symbols, whatever the organism studied; row order is not kept.

Column: 13287_2025_4359_MOESM1_ESM.xlsx-Supplementary_Table_1-Supplementary_Table_1_The_expression_of_1577_DEGs_in_IUA-G0_G0_group
Genes (1564): AADAC, ABCA10, ABCA13, ABCA4, ABCB1, ABCC8, ABCG1, ABLIM2, ABTB2, ABTB3, ACADL, ACAN, ACKR2, ACOX2, ACSBG1, ACSM1, ACSM3, ACSS1, ACTA2, ACTC1, ACTG2, ADAM12, ADAM23, ADAM28, ADAMTS10, ADAMTS3, ADAMTS9, ADAP1, ADCY1, ADCY2, ADCY4, ADCY8, ADCYAP1R1, ADD2, ADGRB3, ADGRD1, ADGRF1, ADGRG1, ADH1B, ADH4, ADHFE1, ADORA2A, ADTRP, AFAP1L2, AGR2, AGTR1, AHRR, AIF1L, AIM2, AK5, AK7, AKAP3, AKAP6, AKNAD1, AKR1C1, AKR1C2, ALDH1A1, ALDH1A2, ALDH1A3, ALKAL2, ALOX5, ALPK3, AMPH, AMT, ANGPT1, ANGPTL4, ANK3, ANKFN1, ANKH, ANKRD18A, ANKRD18B, ANKRD2, ANKRD20A1, ANKRD22, ANKRD6, ANO1, ANO4, ANO9, ANPEP, ANXA10, ANXA3, AOAH, AOX1, AP1M2, AP1S3, APBB1IP, APLN, APOE, AQP9, ARFGEF3, ARHGAP30, ARHGAP40, ARHGAP44, ARHGAP8, ARHGEF38, ARL4C, ARMC12, ARMC3, ARSI, ASB5, ASCL2, ASIC2, ASRGL1, ASTN2, ATP10B, ATP1B2, ATP2A3, ATP6V0D2, ATP6V1B1, ATP6V1C2, ATP6V1G2, ATP8A1, ATP8B4, AVPR1A, AVPR1B, AXIN2, AZGP1, B3GALT5, B3GAT2, B3GNT3, B4GALNT2, B4GALNT3, BACE2, BACH2, BANK1, BATF2, BCAS1, BCL2, BCL2L15, BCL6B, BEND7, BEX1, BEX2, BICC1, BIK, BIRC3, BLACAT1, BLID, BMP2, BMP4, BMP7, BMPR1B, BNIP5, BOC, BSPRY, BST2, BTC, BTLA, C10orf105, C11orf87, C11orf96, C19orf33, C1QB, C1QC, C1QL3, C1QTNF7, C1QTNF9, C1orf115, C1orf116, C2, C2CD4A, C2CD4B, C3AR1, C4A, C4B, C4BPA, C6orf118, C9orf153, CA1, CA13, CA2, CA3, CA5B, CA9, CABP4, CACHD1, CACNA1D, CACNA1G, CALB1, CALB2, CAMSAP3, CAND2, CAPN13, CAPN6, CASZ1, CATSPERB, CATSPERZ, CAV3, CAVIN4, CBFA2T3, CBLC, CBLN1, CCBE1, CCDC102B, CCDC141, CCDC184, CCDC190, CCDC198, CCDC54, CCDC71L, CCDC85A, CCIN, CCL2, CCL20, CCL3, CCL4, CCL4L2, CCL7, CCN3, CCN4, CCNA1, CCND2, CCNE1, CCR1, CCR9, CCSER1, CD109, CD163L1, CD209, CD24, CD300E, CD34, CD36, CD74, CD80, CDC14A, CDC42BPG, CDC42EP3, CDC42EP5, CDC50B, CDH1, CDH10, CDH16, CDH2, CDH5, CDHR1, CDHR4, CDK15, CDK18, CDK6, CDS1, CEACAM21, CELF2, CELF3, CES4A, CFAP161, CFAP300, CFAP43, CFAP47, CFAP91, CFAP95, CFI, CFTR, CGB2, CGN, CGNL1, CHCHD7, CHDH, CHMP4C, CHN1, CHRNA6, CHST11, CHST15, CHST6, CHST9, CIMAP1B, CISH, CKMT1A, CKMT1B, CLCA2, CLDN10, CLDN11, CLDN23, CLDN3, CLDN4, CLDN7, CLEC10A, CLEC3B, CLEC4E, CLEC5A, CLIC2, CLIC5, CLIC6, CLMB, CLMN, CMKLR2, CMPK2, CNGA1, CNIH3, CNKSR1, CNKSR2, CNKSR3, CNR1, COBL, COCH, COL17A1, COL22A1, COL23A1, COL2A1, COL4A3, COL4A4, COL4A5, COL4A6, COL5A3, COL6A5, COPZ2, CORIN, CORO6, CORO7-PAM16, COXFA4L2, COXFA4L3, CP, CPM, CPNE7, CPXM2, CPZ, CR1, CRACDL, CRB3, CRIP2, CRYBG2, CSF2, CSF2RA, CSF2RB, CSMD1, CSMD2, CSMD3, CSPG4, CST1, CST4, CST6, CTSO, CTSS, CTTNBP2, CWH43, CXADR, CXCL11, CXCL14, CXCL16, CXCL2, CXCL3, CXCL5, CYBB, CYBRD1, CYP24A1, CYP2A7, CYP2J2, CYP2U1, CYP8B1, CYRIA, DAAM1, DACH1, DAPK1, DAPK2, DAPP1, DCAF12L1, DCDC2, DCSTAMP, DDX43, DDX60, DDX60L, DEFB1, DENND1C, DGKI, DIRAS1, DISP3, DLGAP1, DLL1, DLX2, DLX5, DLX6, DNAAF11, DNAH6, DNAH7, DNAI3, DNAJB4, DNAJC12, DOC2B, DPEP2, DPF3, DPP10, DRC10, DRC11, DRP2, DSC2, DSC3, DSE, DSEL, DTX1, DUOX2, DUSP19, DYSF, EDAR, EDN1, EDN2, EFEMP1, EFNA1, EFNB3, EGFL6, EGFL7, EGLN3, EHD2, EHF, ELF3, ELFN1, ELOVL7, EMID1, EML5, EMP1, EMX2, ENAM, ENDOV, ENPP3, ENPP4, ENPP5, ENTPD3, ENTREP1, ENTREP2, EPB41L3, EPB41L4A, EPB41L4B, EPCAM, EPHA6, EPHB1, EPHB3, EPHB4, EPHB6, EPO, EPOP, EPPK1, EPS8L1, EPS8L3, ERBB3, ERBB4, ERC2, ERCC6, ERFE, ERICH3, ERICH4, ERRFI1, ERVMER34-1, ERVV-2, ESM1, ESR1, ESRP1, ESRP2, ESRRG, ETV4, ETV7, EVPL, EXOC3L1, EXPH5, EYA2, F11R, F13A1, F2RL1, FA2H, FAAH2, FABP2, FABP3, FAH, FAM107A, FAM110C, FAM149A, FAM167A, FAM174B, FAM181B, FAM20A, FAM216B, FAM221A, FAM81A, FAT3, FAT4, FBXL14, FBXO2, FBXO39, FBXW10, FBXW10B, FCER1G, FER1L6, FERMT1, FGD5, FGF1, FGF10, FGF13, FGF14, FGF18, FGF5, FGFBP1, FGFBP2, FGFR2, FHAD1, FHIP1A, FHOD3, FIBIN, FKBP5, FLI1, FLNC, FLRT2, FLVCR2, FMO2, FMO3, FMOD, FN1, FOXA2, FOXC2, FOXD1, FOXE3, FOXL1, FOXO1, FPR3, FRAS1, FREM1, FREM2, FRMD4B, FRMPD4, FSCN2, FUT2, FUT6, FUT9, FXYD6, FYB2, FZD10, FZD3, FZD4, FZD5, FZD7, GABBR2, GABRA3, GABRP, GABRQ, GABRR2, GAL, GALNT12, GALNT13, GALNT17, GALNT3, GALNT5, GALNT6, GALNT8, GAREM1, GAS1, GAS6, GATD1, GBX2, GCNT2, GDF5, GDF7, GDPD4, GEM, GFRA1, GFRA2, GGT5, GIMAP1, GIMAP2, GJA5, GJB2, GJB3, GJB4, GLB1L2, GLDC, GLDN, GLI1, GLRA2, GLUL, GMNC, GNA15, GNAO1, GNG2, GNLY, GP1BA, GP6, GPAT2, GPC1, GPC6, GPR132, GPR174, GPR26, GPR27, GPR87, GPRC5B, GPRC5C, GPRC6A, GPRIN3, GPT, GRB7, GREM1, GRHL1, GRHL2, GRIK1, GRIK5, GRIN2B, GRP, GSG1, GSN, GSTA1, GUCY1A2, GULP1, GZMA, H1-3, H2BC26, HABP2, HAS2, HAVCR2, HCN2, HDAC9, HERC5, HERC6, HES6, HEY2, HEYL, HFE, HGD, HHAT, HHIP, HHIPL1, HIPK2, HK2, HKDC1, HLA-DPA1, HLA-DPB1, HLA-DQA1, HMGB4, HMGCS1, HNF1B, HNF4G, HOATZ, HOOK1, HOXB3, HOXB4, HOXB5, HOXB6, HOXB7, HOXB8, HOXB9, HOXC5, HP, HS3ST1, HS3ST5, HSH2D, HSPB7, HTR1B, HTR1F, HTRA3, HYI, ICAM5, ID1, ID4, IDO2, IFI27, IFI30, IFI44, IFI44L, IFI6, IFIH1, IFIT1, IFIT1B, IFIT3, IFNK, IFNLR1, IGF2, IGF2BP3, IGFBP1, IGFBP5, IGSF11, IGSF23, IGSF9B, IKZF3, IL11, IL11RA, IL15RA, IL16, IL17RD, IL18, IL18R1, IL1A, IL1B, IL1R2, IL1RN, IL20RA, IL21R, IL33R, IL4I1, IL7, IL7R, ILDR1, INAVA, INHBA, INSC, INSIG1, IQANK1, IQGAP2, IQSEC3, IRAG1, IRF6, IRF8, IRS2, ISG15, ISG20, ISLR2, ITGA1, ITGA10, ITGA11, ITGA6, ITGB2, ITGB6, ITGB8, ITGBL1, ITK, ITPR2, JAKMIP2, JCAD, JPH2, JPH4, JRK, KCNA6, KCNC3, KCNF1, KCNH1, KCNH5, KCNJ16, KCNK1, KCNK2, KCNK5, KCNMA1, KCNMB2, KCNN1, KCNN2, KCNN4, KCNQ1, KCNS3, KCNT2, KCTD16, KDR, KIAA1217, KIAA1671, KIF12, KIF1A, KIF21A, KIF21B, KIF5C, KLHDC7A, KLHL13, KLHL23, KLHL32, KLHL38, KLK1, KLK11, KLK6, KLRG2, KNDC1, KRT15, KRT19, KRT23, KRT7, KRT8, KRT80, KRT81, KRT86, KRTAP17-1, KRTAP3-1, KYNU, L3MBTL4, LAD1, LAMA3, LAMA4, LAMB1, LAMB3, LAMC2, LAMC3, LANCL3, LBP, LCP1, LDB3, LDLRAD4, LEF1, LEPR, LGALS9, LHCGR, LIF, LILRB2, LINGO2, LIPG, LIX1, LLGL2, LMNTD1, LMNTD2, LMO2, LMOD1, LMTK3, LOC128092246, LOC128092252, LOC128125816, LONRF2, LONRF3, LPAR1, LRATD2, LRFN5, LRP1, LRP1B, LRRC10B, LRRC15, LRRC17, LRRC38, LRRC43, LRRC4B, LRRN1, LRRN4, LRTM3, LSAMP, LSMEM1, LSR, LTBP1, LURAP1L, LUZP2, LY75, LYPD6B, LYRM9, M1AP, MAB21L3, MAB21L4, MACC1, MACIR, MAF, MAGEL2, MAL, MAL2, MALL, MAN1C1, MAP2K6, MAP3K9, MAP6, MAP7, MARK1, MARVELD3, MBD3L1, MBP, MCAM, MCF2L, MCOLN3, MDGA1, MECOM, MEI4, MEIS2, MERTK, METTL24, MFAP3L, MFAP5, MFHAS1, MGARP, MGAT4A, MGAT5, MISP, MLPH, MMD, MMP1, MMP10, MMP12, MMP13, MMP17, MMP19, MMP26, MMP3, MMP7, MOCOS, MOG, MOK, MPEG1, MPIG6B, MPP2, MPZL2, MSANTD3-TMEFF1, MSI1, MSI2, MST1R, MSX1, MT-ATP6, MT1E, MT1F, MTCL1, MTFP1, MTMR8, MTSS1, MTUS1, MUC1, MUC16, MUC20, MUC22, MUC4, MUSK, MX1, MX2, MXD4, MXRA8, MYBPC2, MYH11, MYH14, MYLK2, MYMK, MYO1G, MYO3B, MYO5B, MYO5C, MYOCD, MYOD1, MYOF, MYOZ1, MYPN, MYRFL, NAALADL2, NAP1L2, NCAM1, NCAM2, NCF1, NCF2, NCMAP, NDN, NEB, NEBL, NECTIN4, NEFH, NELL2, NFATC2, NFIB, NGEF, NIBAN3, NIPAL1, NKAIN3, NKD1, NLGN3, NLGN4X, NLGN4Y, NLRP10, NLRP2, NMRAL1, NOD2, NOS1, NPPB, NPR3, NPTX1, NPTX2, NPTXR, NPY4R, NPY4R2, NRARP, NRBP2, NRCAM, NRIP2, NRK, NRSN1, NRXN3, NT5C1B, NTN1, NTN4, NTN5, NTRK2, NTRK3, NWD1, NXPE2, NYAP2, OAS1, OAS2, OAS3, OASL, OCLN, OGDHL, OLFM1, OLFM2, OLFML1, ONECUT2, ONECUT3, OR2I1, OR51B4, OR5P2, OR5P3, ORM1, OSBPL6, OSR1, OTOGL, OVCH2, OVOL1, OVOL2, OXTR, P2RY6, PADI2, PAEP, PAK3, PALM, PALM3, PAPOLB, PAPPA, PAQR3, PARD6A, PARM1, PARP14, PARP8, PAX2, PAX8, PAX9, PCDH10, PCDH17, PCDH19, PCDH7, PCDH9, PCDHA5, PCDHA6, PCDHB10, PCDHB11, PCDHB12, PCDHB15, PCDHB3, PCDHB4, PCDHB5, PCDHB6, PCDHB7, PCDHB8, PCDHGA1, PCDHGA10, PCDHGA12, PCDHGA3, PCDHGA7, PCDHGB4, PCDHGB5, PCDHGC3, PCLO, PCP4L1, PCSK1, PCSK5, PDE3A, PDE3B, PDGFD, PDK4, PDP1, PDPN, PDZD2, PDZD7, PDZK1IP1, PEAR1, PECAM1, PEG3, PENK, PER1, PEX26, PFKP, PGBD5, PGCKA1, PGF, PGLYRP1, PGR, PHF21B, PID1, PIGR, PIK3AP1, PIK3R6, PIP5K1B, PKDCC, PKNOX2, PKP1, PKP2, PKP3, PLA2G7, PLAC8, PLCB1, PLCD4, PLCE1, PLCG2, PLCL1, PLD1, PLEKHA4, PLEKHG1, PLEKHG4B, PLPP3, PLPPR4, PLSCR1, PLSCR4, PLXNB3, PM20D2, PMEPA1, PNMA2, PNMA3, PODNL1, PODXL2, POU2F3, POU5F1, PPARGC1B, PPL, PPM1H, PPM1L, PPP1R14C, PPP1R16B, PPP1R18, PPP1R3C, PPP1R9A, PPP2R2B, PPP2R2C, PRAG1, PRAME, PRDM6, PRF1, PRKAA2, PRKAR2B, PRKCH, PRKCQ, PRLR, PRODH, PROM1, PROS1, PRR5-ARHGAP8, PRRG2, PRRG4, PRSS21, PRSS22, PRSS35, PRSS8, PSD2, PSD3, PSG1, PSG2, PSG3, PSG5, PSG6, PSG7, PSG8, PTAFR, PTCH2, PTCHD1, PTER, PTGER2, PTGES, PTGFR, PTPN3, PTPN6, PTPRB, PTPRE, PTPRH, PTPRQ, PTPRR, PXYLP1, RAB11FIP1, RAB11FIP4, RAB19, RAB25, RAB38, RAB3IP, RAB7B, RADX, RAI2, RAMP1, RAMP2, RAPGEF4, RAPGEF5, RARRES1, RASAL1, RASD1, RASEF, RASGEF1B, RASIP1, RASL11B, RASSF10, RASSF6, RBFOX1, RBM15, RBM20, RBM47, RBP1, RBP4, RBP7, REEP1, REEP2, RELN, REM2, REN, REPS2, RETREG1, RFTN2, RGMB, RGN, RGS11, RGS4, RGS6, RGS7, RHEX, RHOU, RHPN1, RHPN2, RIBC2, RIMBP2, RIMS2, RIMS3, RIPK3, RIPK4, RIPPLY1, RNF122, RNF144A, RNF144B, RNF182, RNF183, RNF43, ROR1, ROR2, RORA, RORB, RORC, RP1, RPH3AL, RRAGD, RSAD2, RSPH10B, RSPO3, RTN4R, RTN4RL1, RTP4, RUBCNL, RUNDC3B, RXFP1, S100A1, SAA4, SACK1B, SACK1F, SALL1, SAMD3, SAMD5, SAMD9, SAMHD1, SASH1, SAV1, SBK1, SBSN, SCAMP5, SCAND3, SCEL, SCG2, SCGB2A1, SCN5A, SCN7A, SCN8A, SCN9A, SCNN1A, SCNN1G, SCUBE1, SCUBE2, SDCBP2, SDK1, SDK2, SECISBP2L, SEL1L3, SELENOP, SEMA3D, SEMA3E, SEMA4D, SEMA6B, SERHL2, SERINC2, SERPINA1, SERPINA5, SERPINB3, SERPINB5, SERPINE1, SERPING1, SERPINI1, SERTAD4, SERTM1, SETDB2, SFMBT2, SFN, SFRP4, SFTA2, SGCE, SGMS2, SGPP2, SH2D3A, SH2D3C, SH2D4B, SHANK2, SHC2, SHC4, SHH, SHISA4, SHISAL1, SHROOM4, SIAH3, SIGLEC10, SIGLEC9, SKAP1, SLAIN1, SLAMF7, SLC11A1, SLC12A7, SLC13A5, SLC14A1, SLC15A2, SLC16A5, SLC16A6, SLC1A7, SLC22A3, SLC26A9, SLC27A1, SLC2A1, SLC30A8, SLC34A2, SLC37A1, SLC38A11, SLC38A4, SLC38A5, SLC39A8, SLC40A1, SLC44A1, SLC44A3, SLC44A4, SLC4A4, SLC4A8, SLC52A3, SLC60A1, SLC6A12, SLC6A14, SLC6A2, SLC6A20, SLC7A11, SLC7A14, SLC7A4, SLC7A5, SLC9A2, SLC9A3, SLC9A4, SLC9A5, SLCO1B3, SLCO4A1, SLFN13, SLIT3, SMIM10L2A, SMIM43, SMPDL3B, SMTNL1, SNAP91, SNCAIP, SNCG, SNX20, SOBP, SOD3, SORL1, SOWAHB, SOX17, SOX7, SOX8, SPAAR, SPACA4, SPAG1, SPEG, SPINK1, SPINK4, SPINK5, SPINT1, SPINT2, SPNS2, SPON1, SPP1, SPTB, SPTLC3, SRCIN1, SRGN, SRPK3, SST, SSTR1, SSUH2, ST14, ST6GAL2, ST6GALNAC1, ST6GALNAC3, STAC, STAT4, STK32B, STMN2, STMN3, STON2, STOX1, STOX2, STX1B, SUCNR1, SULF2, SULT1A1, SUSD3, SVEP1, SYBU, SYCP2L, SYK, SYNDIG1L, SYPL2, SYT15B, SYT17, SYT7, SYTL1, SYTL2, TACSTD2, TAFA2, TAMALIN, TAS1R1, TAS2R1, TBX18, TC2N, TCEAL4, TDRD6, TEC, TENM2, TENT5A, TENT5B, TFAP2A, TFCP2L1, TGFA, TGFBR3L, THBS2, THEM4, THEMIS2, THSD1, THSD7A, TICAM2, TIE1, TIGIT, TIMP2, TIMP3, TIPARP, TIPE3, TJP3, TLCD4, TLL2, TLNRD1, TLR2, TLR3, TLR4, TM6SF2, TMC1, TMC4, TMC5, TMCC3, TMEM125, TMEM132C, TMEM139, TMEM144, TMEM150C, TMEM171, TMEM176A, TMEM176B, TMEM178B, TMEM179, TMEM200A, TMEM239, TMEM276-ZFTRAF1, TMEM40, TMEM45B, TMEM54, TMEM92, TMOD1, TMPRSS3, TMTC2, TNC, TNF, TNFAIP2, TNFAIP3, TNFAIP6, TNFRSF10C, TNFRSF10D, TNFRSF4, TNFRSF9, TNFSF10, TNFSF4, TNFSF9, TNIK, TNNC1, TNNT1, TNS4, TOX, TOX3, TRAF3IP3, TREM1, TRIM39-RPP21, TRIM7, TRIML2, TRNP1, TRPM2, TRPM6, TRPM8, TRPV6, TSC22D3, TSGA10, TSHZ2, TSKU, TSPAN1, TSPAN10, TSPAN12, TSPAN15, TSPAN8, TTC6, TTC9, TUB, TUNAR, TXK, TYMP, UBE2QL1, UBXN10, UCHL1, UCP3, UGT2B7, ULBP1, UNC5A, USHBP1, USP18, USP43, USP53, UTP14C, VAMP5, VAMP8, VANGL2, VAT1L, VAV1, VAX2, VDR, VEGFC, VGLL1, VLDLR, VNN1, VSTM4, VWA2, WDFY4, WDR72, WDR86, WFDC2, WNK2, WNT10B, WNT5B, WNT7A, WNT9A, WT1, WWC1, XAF1, XKR5, YOD1, ZAP70, ZBTB10, ZBTB16, ZDHHC15, ZFP57, ZMAT3, ZMYND15, ZNF114, ZNF165, ZNF24, ZNF257, ZNF391, ZNF423, ZNF502, ZNF521, ZNF536, ZNF578, ZNF584, ZNF655, ZNF704, ZNF726, ZNF727, ZNF729, ZNF732, ZNF835, ZNF85, ZNF853, ZNF99, ZSCAN23

Column: 13287_2025_4359_MOESM1_ESM.xlsx-Supplementary_Table_2-Supplementary_Table_2_The_expression_of_909_DEGs_in_IUA-G5_IUA-G0_group
Genes (899): AADACL2, ABCA1, ABCA12, ABCB1, ABCC9, ABCG1, ACAN, ACKR3, ACKR4, ACKR5, ACSL6, ACSM1, ACSM4, ACSM5, ADAM12, ADAM23, ADAMDEC1, ADAMTS2, ADAMTS3, ADARB2, ADCY4, ADCY8, ADGRA2, ADGRD1, ADGRF1, ADGRG1, ADGRL2, ADGRL4, ADGRV1, ADH1B, ADORA2B, ADRA2B, ADRA2C, AKAP3, AKAP6, AKNAD1, ALDH1A2, AMDHD1, AMZ1, ANGPT1, ANGPT2, ANGPTL1, ANGPTL2, ANGPTL4, ANK2, ANKH, ANKRD18A, ANKRD40CL, ANO1, ANO5, ANOS1, APOB, APOE, AQP3, ARHGDIB, ARL4C, ARMC12, ARMC3, ARSI, ART4, ART5, ASB18, ASIC2, ASPHD1, ASTL, ASTN2, ATOH7, ATP2A3, ATP2B1, ATP2B3, ATP5MF-PTCD1, ATP6V0D2, ATP8A2, AVPR1B, B3GNT3, B3GNT5, B4GALNT2, B4GALNT4, B4GALT6, BATF3, BCL11A, BCL2L15, BDKRB1, BDNF, BEAN1, BEND7, BEX2, BGN, BHLHE22, BMP2, BNC1, BOC, BST2, BTNL2, C11orf91, C11orf96, C12orf71, C19orf33, C1orf116, C1orf21, C2, C20orf203, C3, C6orf15, C8orf34, C8orf44-SGK3, C9orf152, C9orf153, CA12, CA2, CA8, CABLES1, CACNA1A, CACNA1B, CACNB4, CACNG4, CACNG8, CADM2, CALB2, CALCRL, CAMK2N2, CAPN9, CARD11, CCDC144A, CCDC184, CCDC3, CCDC88C, CCIN, CCL2, CCL20, CCL5, CCN3, CCN5, CCNA1, CCR7, CCR9, CCSER1, CD163, CD163L1, CD36, CD40, CD69, CD82, CDC50B, CDH1, CDH10, CDH11, CDH3, CDK18, CDS1, CELSR1, CEMIP, CENPU, CFTR, CHCHD7, CHDH, CHI3L1, CHML, CHODL, CHRD, CHRNA3, CHRNA5, CHST1, CHST2, CIMAP1C, CISH, CLDN3, CLEC1B, CLEC3B, CLEC7A, CLIC6, CLTRN, CLU, CNKSR2, CNN1, CNTN1, CNTN4, COBL, COL19A1, COL1A1, COL1A2, COL24A1, COL5A3, COL6A5, COL6A6, COL8A2, COL9A2, COLEC12, CORIN, COX6B2, CPEB1, CPXM1, CPXM2, CPZ, CRIP1, CRISPLD2, CRYBG1, CSF2RA, CSF2RB, CSMD1, CSMD2, CSMD3, CSNK1A1L, CSRNP3, CTF1, CTSE, CTSS, CXCL1, CXCL12, CXCL5, CXXC4, CYBB, CYP17A1, CYP1A1, CYP7B1, CYS1, DAAM2, DACT1, DAPP1, DCHS2, DDIAS, DENND1C, DEPTOR, DES, DHRS9, DIRAS1, DISC1, DLL1, DLL3, DLL4, DMKN, DMRTA1, DNAH6, DNAJB4, DOK6, DSC2, DSC3, DUS4L-BCAP29, DUSP2, DUSP3, DUSP4, EBF1, EDA, EFHB, EFNA5, EGR3, EHF, ELFN2, ELN, ELOVL7, ELSPBP1, EMID1, EMILIN2, EMILIN3, EMX2, ENTREP1, EPB41L4A, EPCAM, EPHB3, EPHX4, EPO, EPSTI1, ERC2, ERP27, ERVV-1, ESR1, ESRP1, EXO1, FAM124A, FAM131C, FAM167A, FAM216B, FAM217A, FAXC, FBLN2, FBXW10B, FCGR2A, FCGR2B, FGF12, FGF17, FGFBP1, FIBCD1, FKBP5, FMN1, FNDC1, FOLH1, FOLR3, FRAS1, FRK, FST, FSTL4, FTCDNL1, FXYD1, FZD4, GABBR2, GABRA2, GABRA3, GABRE, GALNT15, GALNT16, GALNT8, GARIN5B, GATM, GBX2, GCNT3, GDA, GDAP1, GDF15, GDF5, GDF7, GEM, GGT5, GJA5, GJB2, GJB6, GLIPR2, GNG13, GPC6, GPR132, GPR20, GPR63, GREB1, GREM1, GRIA3, GRIK5, GRIN2A, GRIN2B, GRIN2D, GRM6, GSDMB, GTF2A1L, GUCA1A, GXYLT2, H1-6, H2AC7, H2AC8, H2BC12, H2BC17, H2BC18, H2BC3, H2BC7, H2BC9, H3C10, H3C12, H4C1, H4C4, H4C6, H4C9, HAP1, HAPLN1, HAPLN3, HEATR4, HEPHL1, HES1, HES2, HEYL, HFM1, HJURP, HLA-DPA1, HLA-DQB1, HLA-DRA, HMCN1, HMGB4, HNRNPA1L2, HOOK1, HOXB3, HOXC6, HPGD, HRH3, HRK, HS3ST3B1, HSD17B2, HSD17B6, HSPB3, HSPB6, HSPB7, HSPE1-MOB4, HTD2, HTR7, HUNK, ID1, ID4, IDO1, IFITM10, IFNE, IGF2BP3, IGFBP5, IGFBP6, IGFN1, IGSF3, IGSF9B, IKZF1, IL10RA, IL11, IL1RAPL2, IL2RB, IL5, IL7, INPP5J, IQSEC3, IRX6, ISM2, ITGA10, ITGA7, ITGAD, ITGB4, ITGB6, ITK, JAG1, JDP2, JRK, KBTBD11, KBTBD13, KCNE4, KCNG1, KCNH2, KCNJ16, KCNJ8, KCNK13, KCNK15, KCNK6, KCTD19, KIAA1755, KIF1A, KIF26B, KIT, KL, KLHL33, KLHL34, KLK10, KLK7, KMO, KPNA7, KRT17, KRT222, KRT40, KRT6A, KRTAP5-1, LAMB3, LAMC2, LAMC3, LAMP3, LANCL3, LAPTM5, LAYN, LBH, LCK, LCN2, LCNL1, LDB2, LDLRAD2, LGR5, LIAT1, LIF, LILRB4, LILRB5, LIPH, LMTK3, LOC128031834, LOC728392, LOC730098, LONRF2, LOXL1, LPL, LRATD1, LRG1, LRP1B, LRP4, LRRC2, LRRC3, LRRC32, LRRC38, LSAMP, LTB, LTBP4, LYNX1, LYPD1, LYRM7, MAF, MAFB, MAL, MAL2, MAMLD1, MAMSTR, MAN1C1, MAOA, MAOB, MAP2K6, MAP3K21, MAPK15, MASP1, MATN2, MATN4, MEDAG, MEGF10, MESD, MFAP4, MGAM, MGAT3, MISP, MMP10, MMP12, MMP27, MMP3, MMP8, MOCOS, MPPED2, MPZL2, MRC1, MRGPRE, MROH2A, MROH7, MSRB3, MSX2, MT1A, MT1E, MT2A, MUC16, MUCL3, MYBPH, MYC, MYEOV, MYH11, MYLIP, MYMK, MYO7A, MYOCD, MYRF, NANOS1, NAPSA, NCCRP1, NCKAP1L, NCMAP, NDP, NET1, NETO1, NFIB, NFIX, NHS, NIBAN1, NIPSNAP3B, NKD1, NLRP2, NME5, NOSTRIN, NOTCH3, NOXA1, NPBWR1, NPM2, NPR1, NPR3, NPTX1, NPTXR, NR1H4, NR2F1, NR4A1, NR4A2, NR4A3, NRCAM, NRG1, NRIP2, NRK, NRSN1, NRSN2, NRXN2, NT5C1B, NTN1, NTRK3, NTSR1, NUPR1, NXNL2, NYNRIN, ONECUT2, OPN3, OPTC, OR10AD1, OR10H1, OR1Q1, OR7D2, OTOGL, P2RX7, PADI2, PALM, PAQR5, PCBP3, PCDH7, PCDHA8, PCDHB5, PCDHB8, PDE10A, PDE4D, PDE6G, PDK4, PDZK1IP1, PENK, PERM1, PGM5, PI16, PI3, PIANP, PIGR, PIK3AP1, PIK3CG, PKDCC, PKNOX2, PLA2G4A, PLA2G7, PLBD1, PLEK, PLEKHA7, PLEKHF1, PLEKHG1, PLEKHG4B, PLEKHS1, PLN, PLPPR4, PLXDC1, PLXNA2, PMEPA1, PMP22, PNCK, PNMA8C, POLR3G, POSTN, POU5F1, PPFIA4, PPM1E, PPP1R14D, PPP1R18, PPP1R9A, PRELP, PRIM1, PRKG1, PRODH, PROM1, PROM2, PRR5-ARHGAP8, PRSS12, PRSS8, PRUNE2, PSG11, PSG2, PSG6, PTGDS, PTGER2, PTGER3, PTGER4, PTGS1, PTHLH, PTN, PTPRC, PTX3, PTX4, PWWP3B, PYGM, R3HDM4, RAB25, RAB5B, RAB7B, RALGPS2, RASA4, RASA4B, RASAL1, RASD1, RASD2, RASEF, RASGRP1, RASIP1, RASL11B, RBM12, RBM20, RBP1, RCAN1, RCSD1, RECK, REN, RERG, RET, RETREG1, RGMA, RGPD1, RGS7, RHEX, RHOJ, RHOXF2, RIPK3, RIPK4, RNASE1, RND2, RNF112, RNF152, ROR2, RORA, RORB, RPS6KA2, RSPO3, RTL9, RTP3, RUBCNL, RUNDC3B, SAA1, SAA2, SAMD11, SAMD3, SAMSN1, SAXO4, SBSN, SCAI, SCARA3, SCD, SCEL, SCG5, SCN5A, SCNN1A, SDK1, SDR42E1, SEC16B, SELENOP, SEMA3B, SEMA3E, SERPINA9, SERPINI1, SEZ6L2, SFN, SGPP2, SH3GL2, SHC2, SHC3, SHC4, SHISA9, SHISAL1, SHOX2, SHROOM4, SIGLEC9, SIPA1L2, SIRPA, SKA1, SLAIN1, SLAMF7, SLAMF8, SLC13A5, SLC16A11, SLC16A6, SLC1A1, SLC1A7, SLC20A1, SLC22A23, SLC34A2, SLC38A11, SLC38A4, SLC38A5, SLC39A8, SLC44A4, SLC7A8, SLC9A3, SLCO2A1, SLCO2B1, SLIT3, SLITRK5, SLPI, SMIM38, SOD3, SOWAHB, SOX17, SOX8, SPARCL1, SPNS2, SPOCK2, SPRY4, SPTB, SPTBN4, SRGN, SRRM3, SRRM4, SRY, SSC5D, ST14, ST8SIA1, ST8SIA6, STARD5, STEAP4, STMN2, STPG4, STXBP2, STYK1, SUPT20HL2, SUSD2, SUSD3, SV2A, SYK, SYT13, SYT7, SYTL2, TAFA2, TAMALIN, TAS2R1, TBL1Y, TBXAS1, TCEA3, TDO2, TDRD12, TEK, TENM1, TENM2, TENM3, TENM4, TENT5C, TFCP2L1, TFPI2, TGFA, TGFBI, TGFBR1, THBS2, THEM4, THSD7A, THY1, TIAM1, TIMP1, TLL2, TLR2, TMC3, TMCC3, TMEM144, TMEM145, TMEM171, TMEM176A, TMEM178B, TMEM200A, TMEM225B, TMEM232, TMEM247, TMEM40, TMEM54, TMOD1, TMPRSS4, TNC, TNF, TNFRSF18, TNFSF15, TNNT1, TNP2, TOX, TPD52L1, TPH1, TRAM1L1, TREX2, TRIM36, TRIML2, TRPC4, TRPV4, TSGA10, TSHZ3, TSKU, TSLP, TSPAN1, TSPAN18, TSPAN33, TSPAN8, TSPOAP1, TTC9, TTYH2, TUB, UGT2B7, UMODL1, UNC5A, UNC5B, USP17L4, USP2, UTP14C, VAV3, VEGFA, VGF, VLDLR, VNN1, VNN2, VSIG4, VTCN1, VWA3A, WDFY4, WDR17, WDR64, WDR74, WNT2, WNT7A, WNT7B, XCR1, XDH, XYLT1, ZBTB10, ZBTB16, ZMAT1, ZNF423, ZNF493, ZNF555, ZNF695, ZNF83, ZNF853, ZNF860, ZPLD1
